Paper: PMC12457106
Source: Rummagene, which extracts columns of genes from supplementary tables. Genes are given as human symbols even where the study used another organism, and not in the table's order.

Column: Table2.docx-0-Gene
Genes (10): RAD51 ESPL1 RACGAP1 KIF2C TOP2A UHRF1 CDK1 PBK PCLAF CCNA2
